Paper: PMC12527990
Source: Rummagene, which extracts columns of genes from supplementary tables. Genes are given as human symbols even where the study used another organism, and not in the table's order.

Column: IMT2-4-e70061-s002.xlsx-Table_S4-Table_S4_Primers_used_in_this_study
Genes (20): MX1 CXCL8 GPBAR1 IFITM1 ISG15 TNF CASP9 CASP3 IFNL1 MUC2 IFNG NR0B2 NR1H4 IFNB1 IL1B BCL2 IL6 BAX OAS1 GAPDH
